Gene lists read by software from the paper's tables and supplementary files (Rummagene). Names were converted to human gene symbols, whatever the organism studied; row order is not kept.

Genes (15): ALCAM, ANPEP, CD34, CD44, CD9, CSPG4, ITGB1, ITGB2, KIT, MCAM, NT5E, PTPRC, TFRC, THY1, VCAM1
Column: SCI2016-4373410.nxml--Markers
Caption: cytometry analyses showed no significant differences between the two groups for all tested markers (**Table 1**)  Summary of the surface markers by cytofluorimetry of Lipogems-treated and control hTSCs. Numbers show the expression percentage for each cell surface proteinCD9CD13CD18CD29CD34CD44CD45CD71CD73CD90CD105CD106CD117CD140aCD140bCD146CD166HLA-ABCHLA-DRLineageNG2SSEA-4Stro-1

Paper: PMC4736573
